Paper: PMC11896509
Gene lists read by software from the paper's tables and supplementary files (Rummagene). Names were converted to human gene symbols, whatever the organism studied; row order is not kept.

Column: KJM2-38-457-s001.pdf-0-Species
Genes (5): IL6, CXCL8, GAPDH, CDKN2A, IL18
